Paper: PMC10590568
Source: Rummagene, which extracts columns of genes from supplementary tables. Genes are given as human symbols even where the study used another organism, and not in the table's order.

Column: v1.xml-TABLE_1-Gene
Genes (10): CREBBP EYA1 FGFR2 RBFOX2 HNF1B INSL3 PIK3R1 MECP2 PAX2 RXFP2
